Paper: PMC11834033
Source: Rummagene, which extracts columns of genes from supplementary tables. Genes are given as human symbols even where the study used another organism, and not in the table's order.

Column: mmc2.xlsx-Table_S1-Unnamed_16
Genes (38): ACAN ADAR ANKRD26 C2CD3 CCDC40 CDK5RAP2 CHD7 CHRNB2 COL1A1 CRB2 CSPP1 DCC DYNC1H1 EVC2 FLG FRAS1 JAK3 KMT2D LAMA1 LAMC3 LAMP2 LINS1 MYO5B NOTCH3 NPHP3 OTC PAPSS2 PLEC POGZ ROBO3 RPGRIP1L SDCCAG8 SOX9 TACR3 TUBGCP6 UVSSA WDR11 ZNF462
